Paper: PMC8481262
Gene lists read by software from the paper's tables and supplementary files (Rummagene). Names were converted to human gene symbols, whatever the organism studied; row order is not kept.

Column: 41598_2021_Article_98637.nxml--Genes
Caption: PPI network for all DEGs included 389**1**  Univariate Cox regression analyses to the hub genesTYROBPTLR4TLR8LCP2ITGAMLILRB2CD86
Genes (7): TLR4, TYROBP, TLR8, ITGAM, CD86, LILRB2, LCP2
